Paper: PMC8220302
Gene lists read by software from the paper's tables and supplementary files (Rummagene). Names were converted to human gene symbols, whatever the organism studied; row order is not kept.

Column: main.nxml--Target
Caption: OCT4NANOGGAPDHNESPAX6
Genes (5): GAPDH, PAX6, POU5F1, NANOG, NES

Column: mmc2.xlsx-Mass_Spec_Data-T_Gene_names
Caption: (Figures S4E and S4F). Proteins enriched in SG conditions were scored as SG-interacting proteins (**Table S1**)  Table S1. Stress granule PABPC1 BioID proteomics results, related to Figure 3
Genes (275): RPS23, RPL29, CCT6A, DDX55, NSD2, AHSA1, RPS27, RPL36, PRDX1, TAF1C, RBMX2, ABCF1, C18orf21, SPOUT1, DDX5, RBM34, NKAPD1, AMOT, KPNA1, KIF2A, DDX24, LTV1, ETF1, U2SURP, POP1, XPC, RAN, NUP205, NHP2, DDX56, DHX40, XRCC6, SART1, DDX52, TCP1, NIFK, PDCD11, MYBBP1A, LUC7L, ELAVL1, TRIM28, XRCC5, RPL27, NOB1, RRP1B, ACIN1, DAXX, PRKACB, FASN, RPL14, RPS11, AP3D1, H1-3, RIOK1, CDCA2, RPS25, LRRCC1, CACTIN, RPL18, CAD, RPL15, RPL22, IGF2BP1, LUC7L2, H1-4, BUB3, UBE2V1, DHX37, NOP16, YARS1, BBX, TRIP12, RSBN1, MKI67, GNL3, CCDC59, RPS24, MAGEB2, ARHGEF2, RPS7, TAF2, RSL1D1, NOL10, RPL28, TSR1, MCM2, NUP133, GTPBP4, NAT10, HP1BP3, SLC25A3, RSBN1L, HEATR3, REXO4, DHX15, AURKAIP1, RPS16, SRRM1, ABCF2, BMS1, FTSJ3, DKC1, HNRNPM, RPS3A, KHDRBS1, DHX9, NOP56, RPS18, ABCE1, NOP58, RPS19BP1, RPL8, FRG1, TMEM263, RPL6, RPF2, TUFM, RPS20, SSRP1, C1orf35, CAND1, PKN2, H1-0, RPS9, TTF1, RPS29, SRSF7, BPTF, DDX17, MCM7, EIF3D, LYAR, PARP1, SURF6, DHX30, H1-2, RPL7, ZC3H13, TUBB6, TMA16, PSIP1, RPS3, RRP1, RPL35, RPS28, USP42, DYNC1H1, NPM3, RRP15, RABL6, TUBB4A, DLGAP5, BUD13, PES1, NOP2, RCC2, RPL11, LARP1, ZCCHC17, MCM6, H2BC26, PINX1, ALDH18A1, TOP1, NOP53, APRT, NOL6, RPL32, DDX46, DDX27, MTHFD1, DDX21, EBNA1BP2, RPL21, RPL23, SLC25A5, PGAM5, GTF3C5, LCOR, SENP3, SRP14, DDX10, CCT4, POLR2A, NOC3L, SND1, YTHDC1, ESF1, RPL30, SRP68, RPS14, HNRNPLL, SBDS, SUPT16H, DDX18, BAZ1B, NSUN2, RPL37A, HUWE1, SMARCA4, ATAD5, RPL19, BOP1, CACNA1D, MACROH2A1, SNRPD2, CEBPZ, RPL9, UBE2V2, DDX31, HMGXB4, BLM, POLR2B, SON, IRS4, RPS17, EEF2, NKAP, PRKDC, KPNA2, RPS4X, RPL35A, SRP9, SLC25A11, POLR1E, HEATR1, U2AF1, SFSWAP, HSP90AB1, FBL, CCDC86, RBBP6, SRBD1, PPIG, RBM15, TCOF1, PRP4K, H1-10, DEK, RPS26, RRP12, BCLAF1, DDX54, PAICS, GNL2, AHCY, RPL18A, SDAD1, RPL34, RPL4, KNOP1, RPS8, NOM1, TBL3, PBRM1, NCAPH, GPATCH4, PRPF40A, SREK1IP1, AHCTF1, DNTTIP2, SRPK1, EIF5B, PHF6, RPL38, FAU, ELOA, PAK1IP1, TAF3, VDAC2, UTP14A, AP2M1, RPS6, TRAP1, RPL13

Column: mmc2.xlsx-Stress_Granule_proteome_compari-Stress_Granule_Proteome
Caption: (Figures S4E and S4F). Proteins enriched in SG conditions were scored as SG-interacting proteins (**Table S1**)  Table S1. Stress granule PABPC1 BioID proteomics results, related to Figure 3
Genes (322): ACLY, LUC7L3, NOP58, DDX47, PRPF40A, APRT, H1-0, ATP5F1A, SURF6, TUBB4B, NOP16, SBDS, POLR2A, LCOR, RAN, SDAD1, GTPBP4, GNL2, RPL28, VCP, H1-3, UTP14A, RPL9, C18orf21, RPL15, HSPA1A, NOL10, PDCD11, ELOA, SON, RPL26L1, RPS28, POLR2B, DEK, CCDC59, SERBP1, POLR1E, LUC7L, CAND1, DKC1, RBM15, SF3B2, ABCF2, RPL24, TUFM, DDX5, RPL4, NPM3, DYNC1H1, KPNA2, PSIP1, MACROH2A1, ARL6IP4, PAICS, GTF3C5, H3-3B, SLC25A3, KPNA1, YTHDC1, BPTF, EIF4A1, H1-2, MKI67, FAU, RPL13, ALDH18A1, RPS19BP1, RPL12, POP1, PCBP1, VDAC2, MYBBP1A, SLC25A11, RPS20, BRIX1, SFSWAP, DHX37, MYH9, NKTR, RCC2, KNOP1, NSA2, CACNA1D, RPL3, PRP4K, GPATCH4, XRCC6, HEATR3, RPS4X, RPL10, FRG1, RSL1D1, ETF1, DDX56, RRP15, RPL29, RPL35, TOP1, FBL, RPL18A, EEF1A1, CCT6A, DDX27, HNRNPM, SRSF10, DHX9, NOP53, HNRNPH1, RPL17, HBS1L, DDX10, BAZ1B, RPL37A, H1-10, AKAP17A, MCM2, MAGEB2, EIF3D, RPL30, NOL6, SART1, HMGXB4, NIFK, SRSF6, NSD1, PKN2, PRDX1, SRRM2, NUP133, RPS3A, EIF2S3B, ARGLU1, CHD4, H2AC12, DDX3X, PPIG, RPS9, RPS3, RPL35A, NOB1, AHCY, ESF1, PGAM5, RPL7A, RPL34, RPS16, RRP12, HEATR1, RPL7, SLC25A6, LRRCC1, NOC3L, KHDRBS1, IGF2BP1, RRP1B, RPL22, RPL13A, TCOF1, DDX46, RPL32, NKAP, DNAJC9, DDX17, SRPK1, H2BC26, EIF5B, SND1, HNRNPU, RPS14, RPS15A, AURKAIP1, SLC25A5, NOP56, RPL27, AP2M1, RPS27, RPS26, NOP2, DHX15, LTV1, PAK1IP1, BOP1, H2BC12L, NAT10, H4C8, DLGAP5, TAF3, PES1, YARS1, AHCTF1, RPS27A, HNRNPA1, ELAVL1, TMEM263, LARP1, PKM, MCM7, LYAR, PINX1, NSUN2, RBBP6, RPL18, SCAF1, DDX50, SRP68, SRBD1, DDX19A, DES, CEBPZ, UBE2V1, DHX30, REXO4, H1-4, XRCC5, EIF4A3, SRSF7, TUBA1C, GALK1, BRD1, RPL36, DAXX, ACIN1, RPL21, RPL23A, RPL14, HSP90AB1, MCM6, DNTTIP2, RPL38, TRAP1, SRSF11, PHF6, LUC7L2, C1orf35, HSPA9, BCLAF1, RBM34, BUB3, PPAN, DDX55, SRSF3, TMA16, RFC1, GNL3, U2SURP, TSR1, DDX24, FASN, DDX18, HNRNPK, DDX21, HP1BP3, ZCCHC17, DDX52, LLPH, KRI1, SRP14, RPS11, NOM1, CFL1, PBRM1, BUD13, RABL6, NCAPH, FTSJ3, SRP72, EIF5A2, RPS7, TUBB, RPF2, GTF3C1, SUPT16H, HNRNPLL, CDCA2, RPS25, SREK1, RRP1, SIRT2, U2AF1, TUBB6, DHX40, HSP90AA1, RPL6, XPC, CCT4, PARP1, TTF1, SMARCA4, ZNF207, CCDC86, BMS1, PRKDC, ABCE1, TRIM28, ABCF1, NUP205, GCN1, ACTA1, HNRNPC, ATAD5, EEF2, TCP1, SRRM1, ZC3H13, EBNA1BP2, UBE2V2, RPL8, HNRNPF, TRIP12, RPL23, SRP9, NSD2, SMARCA5, RBM39, EIF3C, AP3D1, NAA40, TAF2, RSBN1L, DIS3, SREK1IP1, ARHGEF2

Column: mmc2.xlsx-Stress_Granule_uniqueinteracors-T_Gene_names
Caption: (Figures S4E and S4F). Proteins enriched in SG conditions were scored as SG-interacting proteins (**Table S1**)  Table S1. Stress granule PABPC1 BioID proteomics results, related to Figure 3
Genes (12): PAK1IP1, RPS19BP1, SND1, DHX40, NOP2, MCM6, BAZ1B, DDX10, REXO4, VDAC2, TCP1, RABL6

Column: mmc2.xlsx-Enriched_in_Arsenite_conditions-T_Gene_names
Caption: (Figures S4E and S4F). Proteins enriched in SG conditions were scored as SG-interacting proteins (**Table S1**)  Table S1. Stress granule PABPC1 BioID proteomics results, related to Figure 3
Genes (150): SRP14, SFSWAP, TOP1, RPL9, NKAP, RPS20, DHX9, RPL23, SRPK1, PRKDC, RPS3, RPL38, PGAM5, RPS3A, RPL7, GTPBP4, DDX17, GTF3C5, RPS4X, DDX10, DDX24, MCM7, UTP14A, APRT, NIFK, RPL21, EIF5B, RPL13, RPL34, PRP4K, CCT4, SND1, SLC25A5, RPL27, CCDC86, NOC3L, RPL35, SUPT16H, NOP16, DHX37, ZC3H13, RPS9, SLC25A3, HEATR1, TUFM, LYAR, ZCCHC17, EBNA1BP2, MCM6, CACNA1D, DDX56, RPL35A, RPL30, ABCF1, TRIP12, PRPF40A, HP1BP3, RPL18, RPL4, RAN, AHCTF1, KPNA1, NPM3, RRP1, SLC25A11, BAZ1B, DDX5, FASN, BMS1, DHX40, U2SURP, POLR2B, CCT6A, NUP133, SART1, RPL8, TCOF1, NOP56, ABCE1, XRCC6, RPS25, TSR1, RCC2, NOP58, PPIG, FAU, RPL28, PAICS, VDAC2, SRBD1, RABL6, LTV1, NOP2, POLR2A, PARP1, RPL14, BUD13, MKI67, RPS28, SMARCA4, DDX21, RRP12, FRG1, AHCY, REXO4, KNOP1, RPL37A, RSBN1L, BUB3, RPS16, NCAPH, PKN2, DDX27, PAK1IP1, TRIM28, XRCC5, PDCD11, ESF1, IGF2BP1, RBM34, EEF2, TCP1, RBBP6, RPL18A, DNTTIP2, LCOR, ETF1, RSL1D1, TMA16, RPL15, NOL10, TAF2, CCDC59, MACROH2A1, ABCF2, FBL, BPTF, RPL36, RPS19BP1, SRRM1, SRP68, RPL32, RRP1B, TAF3, RPL6, LUC7L, YARS1, DDX18, CAND1, MYBBP1A

Column: mmc2.xlsx-Enriched_in_Starvation-T_Gene_names
Caption: (Figures S4E and S4F). Proteins enriched in SG conditions were scored as SG-interacting proteins (**Table S1**)  Table S1. Stress granule PABPC1 BioID proteomics results, related to Figure 3
Genes (158): RPL18A, VDAC2, ARHGEF2, DDX56, RPS3, RPL32, SRBD1, EBNA1BP2, DDX10, SART1, PAK1IP1, CCT6A, RPL9, SREK1IP1, ABCF2, DDX46, AURKAIP1, RPL35A, MYBBP1A, PRP4K, NSD2, PRPF40A, POP1, LTV1, NOC3L, KHDRBS1, NKAP, GPATCH4, ABCF1, GTPBP4, DDX55, PGAM5, TSR1, TCOF1, FTSJ3, LUC7L2, KPNA2, NOP56, UTP14A, BPTF, ESF1, EIF5B, NAT10, RSBN1L, ZCCHC17, DNTTIP2, RPL36, C18orf21, SRRM1, DHX9, RPL8, RPL23, LUC7L, DDX52, AP3D1, RPL38, NOP58, RRP12, RPS28, DDX17, SURF6, DHX15, RRP1B, RPS14, DDX27, RPS16, RCC2, RPS25, RAN, RBBP6, MACROH2A1, RABL6, TUFM, DDX24, CCDC86, NUP133, ZC3H13, RPS4X, SDAD1, YTHDC1, RPS9, RPL6, DDX18, CCT4, RPS3A, H2BC26, GNL3, IGF2BP1, SON, ALDH18A1, LYAR, CAND1, HSP90AB1, RBM15, PRDX1, PHF6, RPS19BP1, PARP1, DHX40, TAF3, RPL7, MCM6, RPL18, TCP1, RPL21, NOB1, NIFK, C1orf35, BAZ1B, LARP1, H1-4, SND1, RPL29, BUB3, RPL35, PPIG, RSL1D1, HNRNPLL, H1-0, UBE2V1, RRP1, RPL15, HP1BP3, DDX21, SLC25A5, SRP14, RPL14, RPL27, RPS7, AHCTF1, RPL30, SUPT16H, RPL34, RPL22, REXO4, TMA16, SLC25A3, EEF2, RPS11, GNL2, KNOP1, RPL4, RPS26, ACIN1, FBL, PRKDC, BCLAF1, XPC, FAU, BOP1, LRRCC1, TOP1, RPS20, H1-3, XRCC5, NOP2, H1-2, NCAPH

Column: mmc2.xlsx-Enriched_in_2-BP_conditions-T_Gene_names
Caption: (Figures S4E and S4F). Proteins enriched in SG conditions were scored as SG-interacting proteins (**Table S1**)  Table S1. Stress granule PABPC1 BioID proteomics results, related to Figure 3
Genes (113): PAK1IP1, SRP14, RPL13, RBBP6, SREK1IP1, TSR1, RPS25, SLC25A5, NOP58, DDX27, SRRM1, RPL14, DYNC1H1, MKI67, BAZ1B, PGAM5, POP1, UBE2V2, RPL28, MYBBP1A, MCM6, RIOK1, RPL6, RPS11, EIF5B, TCP1, HP1BP3, RSBN1, DDX10, DDX5, PHF6, NSD2, ATAD5, RPL8, MACROH2A1, HNRNPLL, NOP56, REXO4, AP3D1, IRS4, RPL29, RPS19BP1, NKAP, HSP90AB1, ZCCHC17, GTPBP4, SUPT16H, RPS17, C1orf35, RPL4, PES1, RSBN1L, SRPK1, RPL22, ESF1, BCLAF1, RPL15, CCDC59, TMA16, NAT10, RPL9, RSL1D1, RPL37A, VDAC2, LYAR, CCT4, MCM7, DDX56, RRP1B, DHX40, FAU, AHCTF1, EBNA1BP2, RPS27, DEK, SART1, PARP1, UTP14A, TRIP12, CDCA2, RPL35, H2BC26, MCM2, RPL7, RPL21, SBDS, POLR1E, RAN, RPS26, LTV1, SND1, RABL6, BBX, RPS9, RPS3A, RPL38, CCDC86, NOP2, LARP1, DHX37, RPL36, RPL18, RPS14, DDX52, RPL18A, PINX1, SLC25A3, PRDX1, DDX18, TCOF1, GNL3, NOC3L, PBRM1

Column: mmc2.xlsx-Enriched_in_PPAR_activation-T_Gene_names
Caption: (Figures S4E and S4F). Proteins enriched in SG conditions were scored as SG-interacting proteins (**Table S1**)  Table S1. Stress granule PABPC1 BioID proteomics results, related to Figure 3
Genes (176): RPL28, SRRM1, RAN, MCM7, ABCF2, NCAPH, VDAC2, ALDH18A1, NOP56, RSL1D1, BUB3, GNL2, BOP1, RPL19, GNL3, RPL13, HEATR1, HMGXB4, RPL8, SART1, RPL18, NAT10, EBNA1BP2, RPS3, RPS14, HEATR3, PRKDC, SRP14, RRP1, MYBBP1A, NSUN2, DHX9, NOP58, AP3D1, EIF3D, TCP1, DDX54, RPL15, ETF1, H1-3, MCM2, H1-4, RPS8, RPS17, RPS9, RPS19BP1, NOC3L, TUBB6, RPL35, ESF1, DDX21, CEBPZ, TSR1, DDX52, AP2M1, POP1, RPL36, TAF3, SND1, DDX10, FAU, RBBP6, RPL11, AHCTF1, DDX56, DDX46, TCOF1, DHX37, ACIN1, RPS25, RRP1B, DDX55, RPL23, H1-0, CDCA2, RPL22, RPL29, NOM1, KPNA2, SON, ELOA, RPS20, DDX24, RPS26, PRP4K, XRCC5, IRS4, PSIP1, DDX17, DDX5, LARP1, RPL27, RPS27, NOL6, LRRCC1, TUFM, RRP12, RPS6, ABCE1, RCC2, BCLAF1, PRPF40A, RPS4X, BUD13, RPL4, XPC, LYAR, GTF3C5, SDAD1, DLGAP5, RPS7, FRG1, RPS3A, REXO4, NUP133, RPL21, FTSJ3, MCM6, SRPK1, C1orf35, PARP1, RPL34, SLC25A11, CCT4, DDX18, HP1BP3, EIF5B, ABCF1, UBE2V2, SLC25A5, IGF2BP1, HNRNPLL, RPL37A, SRP9, ZCCHC17, BAZ1B, RPL7, U2AF1, TMA16, RPL14, UTP14A, RPS16, H1-2, BBX, BMS1, PGAM5, HNRNPM, TMEM263, DHX40, MACROH2A1, ARHGEF2, HSP90AB1, RPL9, SUPT16H, XRCC6, DHX15, CACTIN, NOP2, NIFK, RIOK1, DDX27, PAK1IP1, SLC25A3, DEK, SMARCA4, RPS23, KNOP1, RPS11, MAGEB2, RPL38, RPL18A, GTPBP4, H1-10, PRDX1, TAF2, RSBN1L
